Paper: PMC5566498
Gene lists read by software from the paper's tables and supplementary files (Rummagene). Names were converted to human gene symbols, whatever the organism studied; row order is not kept.

Column: 41467_2017_396_MOESM2_ESM.xlsx-GenAge-Unnamed_0
Caption: for aging genes that are correlated with breast cancer lung metastasis (58 cases)26. Significantly, 4**1**  Supplementary Data 1
Genes (304): A2M, ABL1, ADCY5, AGPAT2, AGTR1, AIFM1, AKT1, APEX1, APOC3, APOE, APP, APTX, AR, ARHGAP1, ATF2, ATM, ATP5PO, ATR, BAK1, BAX, BCL2, BDNF, BLM, BMAL1, BMI1, BRCA1, BRCA2, BSCL2, BUB1B, BUB3, C1QA, CACNA1A, CAT, CCN2, CCNA2, CDC42, CDK1, CDK7, CDKN1A, CDKN2A, CDKN2B, CEBPA, CEBPB, CETP, CHEK2, CISD2, CLOCK, CLU, CNR1, COQ7, CREB1, CREBBP, CSNK1E, CTF1, CTNNB1, DBN1, DDIT3, DGAT1, DLL3, E2F1, EEF1A1, EEF1E1, EEF2, EFEMP1, EGF, EGFR, EGR1, EIF5A2, ELN, EMD, EP300, EPOR, EPS8, ERBB2, ERCC1, ERCC2, ERCC3, ERCC4, ERCC5, ERCC6, ERCC8, ESR1, FAS, FEN1, FGF21, FGF23, FGFR1, FLT1, FOS, FOXM1, FOXO1, FOXO3, FOXO4, GCLC, GCLM, GH1, GHR, GHRH, GHRHR, GPX1, GPX4, GRB2, GRN, GSK3A, GSK3B, GSR, GSS, GSTA4, GSTP1, GTF2H2, H2AX, HBP1, HDAC1, HDAC2, HDAC3, HELLS, HESX1, HIC1, HIF1A, HMGB1, HMGB2, HOXB7, HOXC4, HRAS, HSF1, HSP90AA1, HSPA1A, HSPA1B, HSPA8, HSPA9, HSPD1, HTRA2, HTT, IGF1, IGF1R, IGF2, IGFBP2, IGFBP3, IKBKB, IL2, IL2RG, IL6, IL7, IL7R, INS, INSR, IRS1, IRS2, JAK2, JUN, JUND, KCNA3, KL, LEP, LEPR, LMNA, LMNB1, LRP2, MAP3K5, MAPK14, MAPK3, MAPK8, MAPK9, MAPT, MAX, MDM2, MED1, MIF, MLH1, MSRA, MT-CO1, MT1E, MTOR, MXD1, MXI1, MYC, NBN, NCOR1, NCOR2, NFE2L1, NFE2L2, NFKB1, NFKB2, NFKBIA, NGF, NGFR, NOG, NR3C1, NRG1, NUDT1, PAPPA, PARP1, PCK1, PCMT1, PCNA, PDGFB, PDGFRA, PDGFRB, PDPK1, PEX5, PIK3CA, PIK3CB, PIK3R1, PIN1, PLAU, PLCG2, PMCH, PML, POLA1, POLB, POLD1, POLG, PON1, POU1F1, PPARA, PPARG, PPARGC1A, PPM1D, PPP1CA, PRDX1, PRKCA, PRKCD, PRKDC, PROP1, PSEN1, PTEN, PTGS2, PTK2, PTK2B, PTPN1, PTPN11, PYCR1, RAD51, RAD52, RAE1, RB1, RECQL4, RELA, RET, RGN, RICTOR, RPA1, S100B, SDHC, SERPINE1, SHC1, SIN3A, SIRT1, SIRT3, SIRT6, SIRT7, SLC13A1, SNCG, SOCS2, SOD1, SOD2, SP1, SPRTN, SQSTM1, SST, SSTR3, STAT3, STAT5A, STAT5B, STK11, STUB1, SUMO1, SUN1, TAF1, TBP, TCF3, TERF1, TERF2, TERT, TFAP2A, TFDP1, TGFB1, TNF, TOP1, TOP2A, TOP2B, TOP3B, TP53, TP53BP1, TP63, TP73, TPP2, TRAP1, TRPV1, TXN, UBB, UBE2I, UCHL1, UCP1, UCP2, UCP3, VCP, VEGFA, WRN, XPA, XRCC5, XRCC6, YWHAZ, ZMPSTE24

Column: 41467_2017_396_MOESM2_ESM.xlsx-The_41_genes-Unnamed_0
Caption: for aging genes that are correlated with breast cancer lung metastasis (58 cases)26. Significantly, 4**1**  Supplementary Data 1
Genes (41): APOE, AR, BMAL1, BSCL2, BUB1B, CCN2, CCNA2, CDKN2A, CHEK2, CREB1, CSNK1E, DLL3, EFEMP1, ELN, ERBB2, ESR1, FEN1, FOXM1, GHR, GSS, HELLS, IGFBP3, IKBKB, IL6, IRS1, MAPK14, MAPT, MIF, MYC, NUDT1, PCNA, PDGFB, PLCG2, POLD1, PTGS2, RB1, RPA1, S100B, SIRT7, SOD2, XRCC5

Column: 41467_2017_396_MOESM4_ESM.xlsx-Significant-GeneID
Caption: Based on SIRT7 levels and an online omics tool**3**  Supplementary Data 3
Genes (518): ABLIM3, ACTG2, ADAM10, ADAMTS1, ADAMTS16, ADCY2, ADHFE1, ADM, ADO, AGBL2, AGTR1, AIF1L, AKAP5, AKR7L, ALDH9A1, ALPK3, AMY1B, ANK3, ANKRD2, ANLN, ANXA9, AOC2, APBB1IP, API5, APOL3, ARHGAP4, ARL6IP6, ARMH1, ARPP19, ARRDC4, ATF3, ATP2C2, ATP6AP1, ATP6V0A4, AZU1, B3GALT1, BCL2, BCL2A1, BEND7, BIRC3, BMP7, BRINP1, BRME1, BST2, BTBD19, C10orf95, C17orf107, C19orf18, C1QTNF1, C1RL, C2, C6orf141, CA11, CA7, CA9, CACNA1D, CACNA1G, CADM2, CALML6, CAND2, CASP7, CAVIN2, CBLN2, CBR1, CBY1, CCDC110, CCDC17, CCDC184, CCN1, CCN2, CCNE2, CCNJ, CD163L1, CD200, CD274, CD2AP, CD7, CD82, CDC34, CDH18, CDK14, CDK5R1, CDS1, CEACAM1, CELF5, CELSR2, CEP97, CETN3, CFAP97, CFH, CFHR1, CHODL, CHST2, CLDN2, CLDN4, CMPK2, CNOT6, CNTFR, COL19A1, COLQ, COPZ2, CPM, CR1, CSF1R, CSPG4, CTCFL, CUBN, CUZD1, CX3CL1, CYP1A1, CYP1B1, CYSRT1, DCK, DDX60L, DENND2A, DEPDC1B, DGKI, DHRS2, DHX58, DIO2, DNAI4, DOK7, DUSP4, DYSF, EBF2, EFHC2, ELFN2, EMC6, EMC7, EML4, ENPP2, ENPP5, EPM2A, EPSTI1, EYS, F2RL1, FAM124A, FAM199X, FCMR, FGF1, FHAD1, FHL2, FKBP9, FLT3LG, FMO4, FNTB, FRAT2, FREM2, FRMPD4, FST, FSTL5, GALNT7, GBP1, GBP3, GDF15, GFPT2, GJA5, GLI1, GNPTAB, GPAT3, GPNMB, GPR160, GPR68, GRB7, GRIN2B, GSTA1, GSTO2, GSTZ1, H1-0, H2AC20, H2AC25, H2AC6, H2AC7, H2AC8, H2BC12, H2BC12L, H2BC13, H2BC15, H2BC18, H2BC21, H2BC26, H2BC4, H2BC5, H2BC8, H2BC9, H3C10, H3C14, H3C4, H4C14, H4C15, H4C16, H4C8, H4C9, HABP4, HBQ1, HELZ2, HERC5, HERC6, HES6, HEY1, HIPK3, HMOX1, HSPA12A, HTR1D, HTR2A, IDH1, IER3, IFI27, IFI35, IFI44, IFI44L, IFI6, IFIH1, IFIT1, IFIT3, IFIT5, IFITM1, IFITM2, IFNAR1, IFNE, IGSF8, IGSF9B, IL22RA2, IL2RA, INHBA, INHBE, INIP, INSIG2, IRF7, ISG15, ISOC1, ITGA2B, ITGA4, ITGAL, ITGAV, ITIH4, ITPK1, JADE3, JAM3, JPH4, KCNAB2, KCNIP1, KCNJ2, KCNK15, KCNK2, KCNQ2, KCNS2, KCNV1, KIAA1191, KLF15, KLHDC7B, KMO, KRTAP2-3, KRTCAP3, LAMA2, LGALS3BP, LGALS9, LGI4, LIN7A, LITAF, LLGL2, LPGAT1, LRCH2, LRRC15, LRRC74B, LTB4R, LY6E, LYPD5, MAGT1, MAMDC2, MAMSTR, MAN1A2, MAP10, MAP2, MARCHF4, MATN3, MB, MCTP2, MEF2C, MEX3D, MFNG, MIS18A, MMGT1, MMP1, MMP3, MMRN2, MPP4, MT1E, MT1F, MT1G, MX1, MX2, MYO15B, NALF1, NCEH1, NDFIP2, NEDD4, NEK10, NEURL2, NGF, NLGN3, NLRC5, NOTCH4, NOVA2, NPAS1, NPAS3, NPIPA3, NPR3, NPY1R, NR3C2, NR4A3, NRM, NT5M, NTRK2, NTSR1, NYAP2, OAS1, OAS2, OAS3, ODAD4, OGFR, OPN1SW, OPN3, OSBPL5, OTUD6B, OXCT2, PADI3, PAK4, PAQR3, PAQR6, PARP10, PARP9, PCDH1, PCDH17, PCDHB14, PCNX2, PCSK9, PCYOX1L, PDE4B, PDLIM3, PEX2, PGCKA1, PGM5, PIGA, PIK3CB, PIM2, PIP5KL1, PLAC8L1, PLEKHA6, PLP1, PLPPR3, PLSCR1, PLXDC1, PNCK, PODNL1, POLR2A, POLR3G, PON2, POU2F2, PPP2R1B, PRC1, PRKCI, PRRX1, PSG2, PSG6, PSKH1, PTGER4, PTGS2, PTHLH, PTPRCAP, QRFP, QSER1, RAB11FIP1, RAB12, RAB39A, RAB39B, RAP1B, RASL11A, RDH5, RGS19, RIBC1, RIGI, RIMS1, RIPOR1, RND3, RNF112, RNF14, RNF144B, RNF152, RNF224, RORA, ROS1, RPL10, RSAD2, RTN1, RTP4, RXFP1, S1PR1, SAMD9, SAMD9L, SBSN, SCD, SCG2, SCN3A, SCUBE2, SDSL, SELENOT, SEMA4A, SEMA5B, SEMA6A, SERPINB7, SERPINE2, SERTAD4, SGK2, SHFL, SHROOM4, SIRT7, SKP2, SLAMF8, SLC14A1, SLC15A3, SLC16A14, SLC17A7, SLC24A4, SLC25A13, SLC27A3, SLC34A3, SLC39A10, SLC49A3, SLC49A4, SLC7A8, SLCO4A1, SLITRK6, SMC1B, SMIM45, SNAPC1, SNN, SORBS2, SOX3, SP110, SPATA31G1, SPOCD1, SPOCK2, SSC4D, SSC5D, STARD3NL, STYK1, SUCLG2, SYCE2, TAGLN, TBC1D10C, TBC1D9, TBX6, TEK, TEX22, TF, THBS4, TLCD4, TLDC2, TLE6, TLR3, TLR6, TMC4, TMED10, TMEM120A, TMEM167A, TMEM200A, TMEM229B, TMEM40, TMEM88, TNIK, TNNI3, TNXB, TP53INP1, TPM4, TRAF1, TRANK1, TRAPPC6A, TRIB3, TRIM38, TRIM55, TRPC3, TRPC4, TRPV2, TRPV4, TSPAN33, TTC16, TUFT1, TVP23C-CDRT4, TXNIP, UBA7, UBE2L6, UNC5C, USP18, UXS1, VAMP3, VBP1, VSIG10L, VSTM2L, VXN, WASF3, WBP4, WIPF1, XAF1, XDH, YBX2, YWHAE, ZCCHC17, ZIK1, ZNF385B, ZNF41, ZNF469, ZNF525, ZNF610, ZNF688, ZNF765, ZNF845, ZP3

Column: 41467_2017_396_MOESM4_ESM.xlsx-Significant-Gene_Symbol
Caption: Based on SIRT7 levels and an online omics tool**3**  Supplementary Data 3
Genes (527): ABCF1, ABLIM3, ACTG2, ADAM10, ADAMTS1, ADAMTS16, ADCY2, ADHFE1, ADM, ADO, AGBL2, AGTR1, AIF1L, AKAP5, AKR7L, ALDH9A1, ALPK3, AMY1B, ANK3, ANKRD2, ANLN, ANXA9, AOC2, APBB1IP, API5, APOL3, ARHGAP4, ARL6IP6, ARMH1, ARPP19, ARRDC4, ATF3, ATP2C2, ATP6AP1, ATP6V0A4, AZU1, B3GALT1, BCL2, BCL2A1, BEND7, BIRC3, BMP7, BRINP1, BRME1, BST2, BTBD19, C10orf95, C17orf107, C19orf18, C1QTNF1, C1RL, C2, C6orf141, CA11, CA7, CA9, CACNA1D, CACNA1G, CADM2, CALML6, CAND2, CASP7, CAVIN2, CBLN2, CBR1, CBY1, CCDC110, CCDC17, CCDC184, CCN1, CCN2, CCNE2, CCNJ, CD163L1, CD200, CD274, CD2AP, CD7, CD82, CDC34, CDH18, CDK14, CDK5R1, CDS1, CEACAM1, CELF5, CELSR2, CEP97, CETN3, CFAP97, CFH, CFHR1, CHODL, CHST2, CLDN2, CLDN4, CMPK2, CNOT6, CNTFR, COL19A1, COLQ, COPZ2, CPM, CR1, CSF1R, CSPG4, CTCFL, CUBN, CUZD1, CX3CL1, CYP1A1, CYP1B1, CYSRT1, DCK, DDX60L, DENND2A, DEPDC1B, DGKI, DHRS2, DHX58, DIO2, DNAI4, DOK7, DUSP4, DYSF, EBF2, EFHC2, ELFN2, EMC6, EMC7, EML4, ENPP2, ENPP5, EPM2A, EPSTI1, EYS, F2RL1, FAM124A, FAM199X, FCMR, FGF1, FHAD1, FHL2, FKBP9, FLT3LG, FMO4, FNTB, FRAT2, FREM2, FRMPD4, FST, FSTL5, GALNT7, GBP1, GBP3, GDF15, GFPT2, GJA5, GLI1, GNPTAB, GPAT3, GPNMB, GPR160, GPR68, GRB7, GRIN2B, GSTA1, GSTO2, GSTZ1, H1-0, H2AC18, H2AC20, H2AC25, H2AC6, H2AC7, H2AC8, H2BC12, H2BC12L, H2BC13, H2BC15, H2BC18, H2BC21, H2BC26, H2BC5, H2BC9, H3C10, H3C14, H3C4, H4C14, H4C15, H4C16, H4C8, H4C9, HABP4, HBQ1, HELZ2, HERC5, HERC6, HES6, HEY1, HIPK3, HLA-B, HLA-C, HMOX1, HSPA12A, HTR1D, HTR2A, IDH1, IER3, IFI27, IFI35, IFI44, IFI44L, IFI6, IFIH1, IFIT1, IFIT3, IFIT5, IFITM1, IFITM2, IFNAR1, IFNE, IGSF8, IGSF9B, IL22RA2, IL2RA, INHBA, INHBE, INIP, INSIG2, IRF7, ISG15, ISOC1, ITGA2B, ITGA4, ITGAL, ITGAV, ITIH4, ITPK1, JADE3, JAM3, JPH4, KCNAB2, KCNIP1, KCNJ2, KCNK15, KCNK2, KCNQ2, KCNS2, KCNV1, KIAA1191, KLF15, KLHDC7B, KMO, KRTAP2-3, KRTCAP3, LAMA2, LGALS3BP, LGALS9, LGI4, LIN7A, LITAF, LLGL2, LPGAT1, LRCH2, LRRC15, LRRC74B, LTB4R, LY6E, LYPD5, MAGT1, MAMDC2, MAMSTR, MAN1A2, MAP10, MAP2, MARCHF4, MATN3, MB, MCTP2, MEF2C, MEX3D, MFNG, MIS18A, MMGT1, MMP1, MMP3, MMRN2, MPP4, MT1E, MT1F, MT1G, MX1, MX2, MYO15B, NALF1, NCEH1, NDFIP2, NEDD4, NEK10, NEURL2, NGF, NLGN3, NLRC5, NOTCH4, NOVA2, NPAS1, NPAS3, NPIPA3, NPR3, NPY1R, NR3C2, NR4A3, NRM, NT5M, NTRK2, NTSR1, NYAP2, OAS1, OAS2, OAS3, ODAD4, OGFR, OPN1SW, OPN3, OSBPL5, OTUD6B, OXCT2, PADI3, PAK4, PAK6, PAQR3, PAQR6, PARP10, PARP9, PCDH1, PCDH17, PCDHB14, PCNX2, PCSK9, PCYOX1L, PDE4B, PDLIM3, PEX2, PGCKA1, PGM5, PIGA, PIGW, PIK3CB, PIM2, PIP5KL1, PLAC8L1, PLEKHA6, PLP1, PLPPR3, PLSCR1, PLXDC1, PNCK, PODNL1, POLR2A, POLR3G, PON2, POU2F2, PPP1R11, PPP2R1B, PRC1, PRKCI, PRRX1, PSG2, PSG6, PSKH1, PSMB8, PTGER4, PTGS2, PTHLH, PTPRCAP, QRFP, QSER1, RAB11FIP1, RAB12, RAB39A, RAB39B, RAP1B, RASL11A, RDH5, RGS19, RIBC1, RIGI, RIMS1, RIPOR1, RND3, RNF112, RNF14, RNF144B, RNF152, RNF224, RORA, ROS1, RPL10, RSAD2, RTN1, RTP4, RXFP1, RXRB, S1PR1, SAMD9, SAMD9L, SBSN, SCD, SCG2, SCN3A, SCUBE2, SDSL, SELENOT, SEMA4A, SEMA5B, SEMA6A, SERPINB7, SERPINE2, SERTAD4, SGK2, SHFL, SHROOM4, SIRT7, SKP2, SLAMF8, SLC14A1, SLC15A3, SLC16A14, SLC17A7, SLC24A4, SLC25A13, SLC27A3, SLC34A3, SLC39A10, SLC49A3, SLC49A4, SLC7A8, SLCO4A1, SLITRK6, SMC1B, SMIM45, SNAPC1, SNN, SORBS2, SOX3, SP110, SPATA31G1, SPOCD1, SPOCK2, SRCIN1, SSC4D, SSC5D, STARD3NL, STYK1, SUCLG2, SYCE2, TAGLN, TBC1D10C, TBC1D9, TBX6, TEK, TEX22, TF, THBS4, TLCD4, TLDC2, TLE6, TLR3, TLR6, TMC4, TMED10, TMEM120A, TMEM167A, TMEM200A, TMEM229B, TMEM40, TMEM88, TNIK, TNNI3, TNXB, TP53INP1, TPM4, TRAF1, TRANK1, TRAPPC6A, TRIB3, TRIM38, TRIM55, TRPC3, TRPC4, TRPV2, TRPV4, TSPAN33, TTC16, TUFT1, TVP23C-CDRT4, TXNIP, UBA7, UBE2L6, UNC5C, USP18, UXS1, VAMP3, VARS2, VBP1, VSIG10L, VSTM2L, VXN, WASF3, WBP4, WIPF1, XAF1, XDH, YBX2, YWHAE, ZCCHC17, ZIK1, ZNF385B, ZNF41, ZNF469, ZNF525, ZNF610, ZNF688, ZNF765, ZNF845, ZP3
